Gene lists read by software from the paper's tables and supplementary files (Rummagene). Names were converted to human gene symbols, whatever the organism studied; row order is not kept.

Genes (38): ABHD14A, CARNS1, CCL20, CDH17, ERP44, FMNL1, GALNT4, GASK1B, GPR161, GPRC5B, H4C11, HPCAL4, JAG2, LEF1, LGALS3BP, LMLN, NRP2, P2RY12, P4HA1, PDK1, PGK1, PLA2G4B, PLPP1, RAD51D, RGPD5, SLC22A3, SOX4, SRRM3, SULT1A3, SULT1A4, TBC1D3H, TEN1, THBS2, TNC, TNFSF15, TUBA1A, VAC14, WNT5A
Column: 41419_2025_8279_MOESM1_ESM.pdf-2-Gene_Symbol

Genes (39): ARHGAP23, BNIP3, C3, CA6, DPYSL4, EGFR, FAM43A, FGFR3, FSD1, GJB6, HMOX1, KLK2, KLK3, LGALS1, LGI3, LRG1, MAB21L4, NDRG1, NEURL1, NPTX1, PFKFB4, PGF, PLA2G2A, PLA2G4D, RAB31, RGPD5, RND3, S1PR3, SEMA6B, SLC16A3, SLPI, SOX8, STC1, SUSD2, SYT12, TEX19, TGFB1, TRPM8, VEGFB
Column: 41419_2025_8279_MOESM1_ESM.pdf-3-CAMK2A

Genes (15): CTAGE4, GNG10, H4C12, HBA1, HTR5A, KISS1R, MYOD1, OLFML2B, PLOD1, QPRT, RPP21, SERF1B, VSIR, ZNF20, ZNF830
Column: 41419_2025_8279_MOESM1_ESM.pdf-4-PCP4L1

Genes (11): ASCL1, ATN1, CREB1, FOXM1, GCG, IGFBPL1, INSM1, MYT1, NCAM1, PCSK2, SYP
Column: 41419_2025_8279_MOESM1_ESM.pdf-5-Gene_Symbol

Paper: PMC12828004
